Paper: PMC12373631
Gene lists read by software from the paper's tables and supplementary files (Rummagene). Names were converted to human gene symbols, whatever the organism studied; row order is not kept.

Column: 432_2025_Article_6271.nxml-Table_4-mRNA
Genes (13): HIF1A COL1A1 KIF4A MUC19 SOCS3 ALX4 CXCL10 TFF1 ZFP36 RASA1 BARD1 FBXW7 UPK1A
